Paper: PMC7138394
Source: Rummagene, which extracts columns of genes from supplementary tables. Genes are given as human symbols even where the study used another organism, and not in the table's order.

Column: MOL2-14-671-s007.docx-0-Supplementary_Table_5_Detailed_information_on_the_presence_of_somatic_mutations_in_the_less_frequently_mutated_genes_per_patient_and_per_tumour_component_1
Caption: , MED12, MLL2, MLLT4, NFATC2, PTEN, RB1, RNF213, RUNX1, SF3B1, SPEN and TBX3 (Table **S5**)  Table S5. Detailed information on the presence of somatic mutations in the less frequently mutated genes per patient and per tumour component  Click here for additional data file
Genes (20): AFDN, AKAP9, ATM, BRCA1, CBFB, CDH1, EGFR, ESR1, FBXW7, GATA3, MAP3K1, MED12, NF1, NFATC2, PTEN, RNF213, RUNX1, SF3B1, SPEN, TBX3

Column: MOL2-14-671-s004.xlsx-Sheet1-Supplementary_Table_2_Gene_panel_targeted_NGS
Caption: custom‐made amplicon panel was applied. This panel comprised 2778 amplicons covering 53 genes (Table **S2**)  Table S2. List of genes included in the panel used for targeted next‐generation sequencing  Click here for additional data file
Genes (51): AFDN, AKAP9, AKT1, ARID1A, ARID1B, ATM, BAP1, BRAF, BRCA1, BRCA2, CBFB, CCND1, CCND3, CCNE1, CDH1, CDKN2A, CDKN2B, CHEK2, EGFR, ERBB2, ERBB3, ESR1, FBXW7, FGFR1, FGFR2, GATA3, IGF1R, KMT2A, KMT2C, MAP2K4, MAP3K1, MDM2, MED12, MYC, NCOR1, NF1, NOTCH1, PBRM1, PIK3CA, PIK3R1, PTEN, RB1, RNF213, RUNX1, SF3B1, SMAD4, SPEN, STK11, TBX3, TP53, ZNF217

Column: MOL2-14-671-s006.xlsx-Supplementary_Table_3-Supplementary_Table_4_Mutation_analysis
Caption: We identified 63 pathogenic or probably pathogenic variants in 26 different genes (Table **S4**)  Table S4. Mutation analysis  Click here for additional data file
Genes (25): AFDN, AKAP9, ARID1A, ATM, BRCA1, CBFB, CDH1, EGFR, ESR1, FBXW7, GATA3, KMT2C, MAP3K1, MED12, NF1, NFATC2, PIK3CA, PTEN, RB1, RNF213, RUNX1, SF3B1, SPEN, TBX3, TP53
